Paper: PMC8602809
Gene lists read by software from the paper's tables and supplementary files (Rummagene). Names were converted to human gene symbols, whatever the organism studied; row order is not kept.

Column: fonc-11-761643.nxml--IL-DEGs
Caption: opposite results of their DEGs analysis and PFS analysis. The results are presented in **Table 2**  Immune landscape-based DEGs (IL-DEGs) included in the formula of the immune landscape-based risk score (ILBRS)Upper limitsRELTMMP11ARHGAP4MAP4K1HAPLN3
Genes (5): ARHGAP4, HAPLN3, MAP4K1, MMP11, RELT
